Gene lists read by software from the paper's tables and supplementary files (Rummagene). Names were converted to human gene symbols, whatever the organism studied; row order is not kept.

Genes (14): CREBBP, DNMT1, DNMT3B, EP300, EZH2, HDAC1, HDAC2, HDAC4, HDAC7, HDAC9, KAT2B, KDM6B, SIRT1, SUV39H2
Column: ar4167.nxml--Enzyme
Caption: have identified altered DNA methylation patterns in SLE and dermatomyositis but not in RA [**1**]  Aberrant epigenetic machinery in rheumatoid arthritis and systemic lupus erythematosusPCAFCBPP300SETD6SUV39H2EZH2JMJD3

Genes (5): EZH2, KAT2B, KDM6B, SETD6, SUV39H2
Column: ar4167.nxml--Alternative_symbol

Paper: PMC3672716
